Paper: PMC11502736
Gene lists read by software from the paper's tables and supplementary files (Rummagene). Names were converted to human gene symbols, whatever the organism studied; row order is not kept.

Column: 41467_2024_53496_MOESM6_ESM.xlsx-Overlapped_oncogene-Proportion_of_the_oncogene_sequence_overlapped_with_eccDNA_from_each_technical_replicate; 41467_2024_53496_MOESM6_ESM.xlsx-Status_of_sharing-Status_of_the_oncogene_detected_by_different_technical_replicates_or_experimental_methods; 41467_2024_53496_MOESM18_ESM.xlsx-SFig_7-Proportion_of_the_oncogene_sequence_overlapped_with_eccDNA_from_each_technical_replicate
Genes (119): TFCP2, DIS3, MAFA, HDAC1, NUTM1, KSR2, MCC, SKP2, ABL1, FGF10, GPR132, KDM4C, NANOG, LMX1B, GALNT10, NUP214, MUC1, PRDM9, CCN4, BCL11A, CCNB1, PTP4A3, CTSZ, CUL4A, CDKN1B, CRLF2, AKAP9, ERVW-1, EEF1A2, NOTCH1, PSIP1, RAB22A, PRDM12, CABIN1, WNT2, JAK2, CSF3R, GFI1B, CCND1, MLANA, NFIB, PIK3R1, VAV2, HSPA5, ERGIC1, SPI1, SET, LETMD1, GOLPH3, EIF3I, PTP4A2, NBPF12, CDC25A, MLLT3, ITK, USP22, AURKA, DDB2, PTTG1, PDGFRB, MCF2L, FOXP1, CYP24A1, CAV1, LCN2, CTTN, PDGFA, WNT1, MACROD1, MYC, EEF1D, MEF2C, SFPQ, CDK14, MET, NSD1, URI1, BMP7, CDK6, YY1AP1, SQSTM1, PRDM15, TRIO, IL7R, LCK, FOSL1, GNAS, KLF5, ATF1, DCD, KDM2A, WNT10B, PTTG1IP, AQP1, PRDM6, ESPL1, SPARC, ZNF217, ZFAND4, FGFR4, NPM1, CDC25C, MAML2, FGF4, IRS2, ROCK1, CTNND2, FEZF1, SPRY2, ZIC2, TCF3, HSPA4, EPS8, RALGDS, RBM14, FGF3, HNRNPA1, ACOD1, CSF1R
